Gene lists read by software from the paper's tables and supplementary files (Rummagene). Names were converted to human gene symbols, whatever the organism studied; row order is not kept.

Genes (10): ALB, CSMD3, CTNNB1, MUC16, MUC4, OBSCN, PCLO, RYR2, TP53, TTN
Column: CTM2-10-e102-s001.docx-4-Table_S5_AUCs_for_task_2_trained_on_mutations_in_the_test_set_with_95_CIs; CTM2-10-e102-s001.docx-5-Table_S6_AUCs_for_task_2_trained_on_mutations_in_the_external_validation_set_with_95_CIs
Caption: Supporting information  Click here for additional data file

Paper: PMC7403820
